Paper: PMC13681933
Gene lists read by software from the paper's tables and supplementary files (Rummagene). Names were converted to human gene symbols, whatever the organism studied; row order is not kept.

Column: 40164_2026_839_MOESM1_ESM.docx-1-PRIMER_TARGET
Genes (18): BAX, TSHR, HLA-A, B2M, BRAF, HLA-B, FAP, PDGFRA, HLA-C, FN1, ZEB1, BCL2, SNAI2, TG, TPO, PAX8, VIM, CD274
